Gene lists read by software from the paper's tables and supplementary files (Rummagene). Names were converted to human gene symbols, whatever the organism studied; row order is not kept.

Genes (7): BMAL1, CLOCK, CRY1, CRY2, NR1D1, NR1D2, PER2
Column: v1.xml-Table_2-Gene

Paper: PMC3376756
